Paper: PMC6279911
Gene lists read by software from the paper's tables and supplementary files (Rummagene). Names were converted to human gene symbols, whatever the organism studied; row order is not kept.

Column: fimmu-09-02801.nxml--Targets
Caption: few miRNAs have been further characterized by studying their effect on target genes (Table **2**)  Overview of miRNAs characterized in teleost fishIL-1βcaspase-8IGFBP1SOCS7ATG2BNLRC5STAT1WIPI1IL-10MyD88MyD88; MAVSIL-1RIp65IRAK4DUSP1NDDUBASTINGIRF7, p53GATA1TRAF6IFNgViral N/P genesTLR13TLR1TLR14TLR28TLR5
Genes (17): IRAK4 GATA1 NLRC5 STAT1 DUSP1 IL10 TLR5 STING1 WIPI1 IGFBP1 OTUD5 TLR1 NDP CASP8 TRAF6 SOCS7 ATG2B
